Paper: PMC7694930
Source: Rummagene, which extracts columns of genes from supplementary tables. Genes are given as human symbols even where the study used another organism, and not in the table's order.

Column: 12906_2020_3143_MOESM4_ESM.xlsx-predicted_targets-Unnamed_23
Caption: top 100 targets were selected for each compound, then these targets were merged and 17**4**  Additional file 4. Predicted targets of LF triterpenoids and therapeutic targets of breast cancer
Genes (170): EPHB4, PIM1, FABP4, CA2, EPHX2, CMA1, ESR1, C1R, F10, NR1H2, NR3C2, NR1I2, FECH, NQO1, PPP5C, BCHE, ADAM17, PDE3B, TTPA, MAPK10, BRAF, MMP12, CALM1, CTSK, HCK, CES1, MAPK8, DHFR, APOA2, GSK3B, PTPN11, PCK1, TYMS, ESRRG, SHBG, PTPN1, PLK1, CSNK1G2, EEA1, CYP19A1, PGF, MMP13, TGFBR1, NR1I3, HDAC8, CFB, LCN2, MET, ITK, HSD17B1, CA1, RXRA, ADH1B, IGF1R, PDE5A, CCNA2, CTNNA1, FGFR1, PPIA, PPARG, EGFR, GLO1, CTSS, AR, SERPINA1, CBR1, PDE4B, CTSB, PLA2G10, PNMT, HNF4G, MMP3, MAPKAPK2, MTHFD1, TTR, PIK3CG, ESR2, CLPP, HSPA8, DUSP6, NR1H4, ITGAL, MDM2, BLVRB, SORD, PPARA, HPN, MAPK1, SULT2B1, PDPK1, METAP2, AKR1C2, PGR, SYK, GSR, STS, CTSD, FABP6, LSS, NQO2, DPP4, ESRRA, FABP3, BACE1, MMP8, WAS, ANXA5, KDR, ADK, REN, PDE4D, SOD2, DHODH, GSTA1, CHIT1, TREM1, MTAP, PDK2, PPARD, GC, PAK5, KIF5B, ALB, CCNT1, FGFR2, YARS1, CASP7, PLA2G2A, MAPK14, TRAPPC3, HSD17B11, HPGDS, CDK5R1, CASP3, AKR1C1, FNTA, PARP1, SRC, FABP7, MIF, CHEK1, BCAT2, LTA4H, LGALS7, THRB, LCK, RORA, NOS3, CDK6, F2, ADH5, PAH, HSD11B1, AKR1C3, NR1H3, BMP2, CFD, ERBB4, SULT2A1, PRKACA, HSP90AA1, TNNC1, CDK2, GSTP1, PNP, MAOB, JAK3, RBP4, KIF11, AKR1B1

Column: 12906_2020_3143_MOESM4_ESM.xlsx-therapeutic_targets-Unnamed_1
Caption: top 100 targets were selected for each compound, then these targets were merged and 17**4**  Additional file 4. Predicted targets of LF triterpenoids and therapeutic targets of breast cancer
Genes (101): PIK3CB, FLT3, GSAP, ABL1, TUBB4B, TUBB3, TOP2A, SRC, TERT, CA6, TUBB6, HRH3, TUBB4A, APH1B, ANGPT2, AR, BCL2, TOP1MT, JAK2, ESR1, HRH4, HSP90AA1, TPBG, STS, CEACAM3, ERBB2, MAP2K3, TOP2B, MAP2K7, PARP1, ESR2, GRPR, POR, TOP1, TUBB8, NQO2, KDR, ADAM17, CA1, PARP2, APH1A, RARB, HRH1, CA2, TUBB2A, CYP11A1, PIK3CA, PIK3CD, PARP4, KIT, CDK4, S100A4, IGF1R, PLA2G2A, PLAU, CA9, PIK3CG, TUBB1, VEGFA, CD3G, SIGMAR1, VEGFB, PDGFRB, ADAM10, HRH2, TUBB2B, PRKCG, CLU, PARP3, CA4, DRD2, ANGPT1, PDF, EGFR, PSENEN, CDK6, MAP2K5, IL12B, CEACAM5, MAP2K6, LHCGR, TUBB, BRS3, AKT3, ERBB3, VEGFC, PGR, MAP2K4, RARA, MAP2K2, S1PR3, INSR, CYP11B1, MUC1, CD3E, SLC39A6, MAP2K1, CSF3, VEGFD, CDK1, CYP19A1
